Source: Rummagene, which extracts columns of genes from supplementary tables. Genes are given as human symbols even where the study used another organism, and not in the table's order.

Genes (10): CYP1A2, ENPEP, FURIN, GOSR2, JAG1, LMAN1L, MTHFR, PGR, PLCE1, PLEKHA7
Column: fgene-05-00312.nxml--Gene_symbol
Caption: Table 4 and 108 identified using GWAS approach (Supplementary Table 5) (Levy et al., **2**)  Stickleback salt-responsive genes whose human orthologs are HTN/BP genes identified by GWASCYP1A2ENPEPFURIN (2 of 2)GOSR2JAG1 (1 of 2)LMAN1LMTHFRPGRPLCE1PLEKHA7 (1 of 2)

Paper: PMC4160998
